Gene lists read by software from the paper's tables and supplementary files (Rummagene). Names were converted to human gene symbols, whatever the organism studied; row order is not kept.

Genes (1475): AARS1, ABCC1, ABCD3, ABCE1, ABCF1, ABCF2, ABHD6, ACACA, ACAD8, ACADVL, ACAP1, ACAT1, ACAT2, ACIN1, ACLY, ACO1, ACO2, ACOT7, ACOX1, ACP1, ACSF3, ACSL3, ACSL4, ACSS1, ACTG1, ACTL6A, ACTR10, ACTR2, ACTR3, ACTR8, ADA, ADAR, ADD3, ADH5, ADK, ADNP, ADSL, AFG3L2, AGL, AGO2, AGPS, AHCTF1, AHCY, AHCYL1, AHNAK, AHSG, AIMP2, AIP, AKAP8L, AKR1A1, AKR1B1, AKR7A2, AKT2, ALAD, ALB, ALDH16A1, ALDH18A1, ALDH5A1, ALDH9A1, ALDOA, ALG1, ALOX12B, ANAPC1, ANKFY1, ANKRD17, ANKRD44, ANKRD52, ANXA1, ANXA11, ANXA2, ANXA6, AP1G1, AP2A1, AP2A2, AP2B1, AP2M1, AP3D1, APBB1IP, APEH, APEX1, API5, APOA1, APRT, AQR, ARAP1, ARCN1, ARFGEF1, ARG1, ARGLU1, ARHGDIB, ARHGEF1, ARHGEF2, ARHGEF6, ARID1A, ARID1B, ARID2, ARID5B, ARL6IP1, ARL6IP4, ARPC1A, ARPC1B, ARPC2, ARPC4, ASCC3, ASH2L, ASPM, ATAD2, ATIC, ATL3, ATM, ATP13A1, ATP1A1, ATP2A2, ATP2B4, ATP5F1A, ATP5F1B, ATP5F1C, ATP5F1E, ATP5MF, ATP6V1A, ATR, ATXN10, ATXN2L, AURKA, AURKB, AZGP1, BAG2, BANF1, BAZ1A, BAZ1B, BCCIP, BCL11B, BCLAF1, BCR, BDH2, BIRC6, BLK, BLM, BLMH, BOP1, BPNT1, BRAT1, BRD1, BRD4, BRIX1, BRSK2, BTAF1, BUB3, BUD31, CAD, CAMK1D, CAMK4, CAMKK1, CAMKK2, CAND1, CAP1, CAPG, CAPN1, CAPZA1, CAPZB, CARM1, CARMIL2, CARS1, CASP14, CASP2, CASP3, CAT, CCAR2, CCT2, CCT3, CCT4, CCT5, CCT6A, CCT7, CCT8, CDC27, CDC40, CDC42, CDIPT, CDK1, CDK12, CDK13, CDK16, CDK17, CDK2, CDK4, CDK5, CDK6, CDK7, CDK9, CDSN, CELF2, CENPV, CERS2, CES3, CFL1, CHAF1B, CHAMP1, CHD1, CHD1L, CHD4, CHD8, CHEK2, CHERP, CHORDC1, CHUK, CISD1, CIT, CKAP5, CLIC1, CLK1, CLK2, CLK3, CLPTM1L, CLTC, CLUH, CMAS, CNN2, CNOT1, CNOT10, COPA, COPB1, COPB2, COPG1, COPG2, CORO1A, CORO1C, CORO7, COXFA4, CPA4, CPNE1, CPNE3, CPSF1, CPSF2, CPSF3, CPT1A, CPT2, CRLF3, CRYBG1, CS, CSDE1, CSE1L, CSK, CSN1S1, CSNK1D, CSRP1, CSTA, CSTF1, CTBP1, CTNNBL1, CTPS1, CTR9, CTSA, CTSD, CUL2, CUL3, CUL4A, CWF19L1, CYB5R3, CYCS, CYFIP1, CYFIP2, DAD1, DAP3, DARS1, DBR1, DCAF1, DCAF13, DCAF7, DCAKD, DCD, DCK, DCTN1, DCXR, DDB1, DDX1, DDX17, DDX18, DDX21, DDX23, DDX24, DDX39B, DDX3X, DDX42, DDX46, DDX5, DDX50, DDX6, DDX60, DENND4C, DERL1, DGKA, DGKZ, DHCR24, DHCR7, DHX15, DHX16, DHX29, DHX30, DHX36, DHX37, DHX38, DHX9, DIAPH1, DICER1, DIP2B, DIS3, DLAT, DLD, DMXL1, DMXL2, DNAAF5, DNAJA1, DNAJA2, DNAJC13, DNAJC7, DNM2, DNMT1, DNMT3A, DNPEP, DOCK10, DOCK11, DOCK2, DOCK7, DPM3, DPP9, DPYSL2, DRG1, DRG2, DSC1, DSC3, DSG1, DSP, DSTN, DUT, DYNC1H1, DYNC1I2, DYRK1A, ECH1, ECM1, EDC3, EDC4, EDRF1, EED, EEF1A1, EEF1B2, EEF1D, EEF1G, EEF2, EEFSEC, EFL1, EFTUD2, EIF1AX, EIF2A, EIF2AK2, EIF2AK4, EIF2B3, EIF2S1, EIF2S2, EIF2S3, EIF3A, EIF3B, EIF3C, EIF3D, EIF3E, EIF3F, EIF3I, EIF3K, EIF3L, EIF4A1, EIF4A2, EIF4A3, EIF4G1, EIF4G2, EIF5, EIF5A, EIF5B, EIF6, ELAC2, ELAVL1, ELMO1, ELOC, ELOVL5, ELP1, ELP2, EMC8, EMG1, ENO1, EP300, EP400, EPRS1, ERH, ESD, ESYT2, ETF1, ETNK1, EXOSC10, EXOSC7, EXOSC9, EZR, FABP5, FAM111B, FAM120A, FAM120C, FAM133B, FANCD2, FANCI, FARSB, FASN, FBL, FBXL18, FDFT1, FDPS, FECH, FEN1, FER, FERMT3, FH, FHIP2A, FHL1, FKBP1A, FKBP4, FLG, FLG2, FLII, FLNA, FLNB, FRYL, FTO, FUBP1, G6PD, GANAB, GAPDH, GART, GATD3, GBF1, GBP1, GCN1, GDI1, GDI2, GEMIN4, GEMIN5, GFM1, GFPT1, GGCT, GGH, GIMAP5, GLOD4, GLRX3, GLS, GLUD1, GMDS, GMFG, GMPS, GNAI2, GNAS, GNB1, GNL1, GNL3, GOT2, GPATCH8, GPI, GRK2, GRK3, GRWD1, GSK3A, GSK3B, GSPT1, GSR, GSTM1, GSTO1, GSTP1, GTF2I, GTF3C1, GTF3C2, GTF3C3, GTF3C4, GTPBP4, GYS1, H1-3, H1-4, H1-5, HACD3, HACL1, HADHA, HADHB, HAL, HARS1, HAT1, HBB, HCFC1, HDAC1, HDAC2, HEATR1, HEATR3, HEATR5B, HECTD1, HECTD4, HELLS, HELZ, HERC1, HERC2, HERC4, HERC5, HIBCH, HIRA, HK1, HK2, HLTF, HMGCS1, HMGN2, HNRNPA0, HNRNPA1, HNRNPA2B1, HNRNPA3, HNRNPAB, HNRNPC, HNRNPD, HNRNPDL, HNRNPF, HNRNPH1, HNRNPH3, HNRNPK, HNRNPL, HNRNPLL, HNRNPM, HNRNPR, HNRNPU, HNRNPUL1, HNRNPUL2, HP1BP3, HPRT1, HRNR, HSD17B10, HSD17B4, HSDL1, HSP90AA1, HSP90AB1, HSP90B1, HSPA4, HSPA4L, HSPA5, HSPA8, HSPA9, HSPB1, HSPBP1, HSPD1, HSPH1, HTT, HUWE1, IARS1, IARS2, IBTK, IDE, IDH1, IDH2, IDH3A, IDH3B, IDI1, IFI16, IGF2BP1, IKZF1, ILF2, ILF3, ILK, ILKAP, IMPA1, IMPDH2, INTS1, INTS11, INTS13, INTS2, INTS5, INTS8, INTS9, IPO11, IPO4, IPO5, IPO7, IPO8, IPO9, IQGAP1, IRAK1, IRAK4, ITK, ITPR1, ITPR2, ITPR3, JAK1, JARID2, JUP, KARS1, KDM1A, KDM2A, KDM3A, KDM3B, KHDRBS1, KHSRP, KIF11, KIF23, KIF2A, KIF2C, KIF4A, KIF5B, KMT2A, KMT2D, KPLCE, KPNA1, KPNA2, KPNB1, KPRP, KRT1, KRT10, KRT14, KRT16, KRT17, KRT2, KRT23, KRT27, KRT31, KRT4, KRT5, KRT6A, KRT6B, KRT77, KRT78, KRT80, KRT82, KRT85, KRT86, KRT9, LANCL1, LANCL2, LAP3, LARP1, LARS1, LARS2, LAS1L, LASP1, LATS1, LBR, LCK, LCN1, LCP1, LDHA, LDHB, LGALS9, LIG1, LIG3, LIG4, LIMD2, LIMK1, LIMK2, LIMS1, LLGL1, LMNB1, LOC102724594, LONP1, LPCAT3, LPXN, LRPPRC, LRRC47, LRRC59, LRRFIP1, LRWD1, LSS, LTA4H, LTN1, LUC7L, LUC7L2, LUC7L3, LYPLA1, LYPLA2, LYZ, MACF1, MACROD1, MACROH2A1, MAP2K1, MAP2K2, MAP3K2, MAP3K4, MAP3K7, MAP4K1, MAP4K2, MAP4K4, MAP4K5, MAPK1, MAPK12, MAPK14, MAPK3, MAPK8, MAPK9, MAPKAPK3, MAST3, MAST4, MAT2A, MAT2B, MATR3, MBNL1, MBOAT7, MCCC2, MCM2, MCM3, MCM3AP, MCM4, MCM5, MCM6, MCM7, MCTS1, MDH2, MDN1, ME2, MED1, MED12, MED13, MED14, MED23, METAP1, MGLL, MGST3, MIF, MIS18A, MKI67, MKLN1, MMS19, MOCS1, MON2, MOV10, MPDU1, MRPS30, MSI2, MSN, MTA1, MTA2, MTA3, MTCH1, MTCH2, MTHFD1, MTHFD1L, MTOR, MTPAP, MTPN, MTR, MTREX, MYBBP1A, MYCBP2, MYG1, MYH10, MYH2, MYH9, MYL6, MYO18A, MYO1B, MYO1G, MYO5A, MYO7B, NAA15, NAA25, NAA35, NAA50, NAE1, NAGK, NAPA, NARS1, NARS2, NASP, NAT10, NBAS, NBEAL2, NCAPD2, NCAPD3, NCAPG, NCAPG2, NCBP1, NCKAP1L, NDC1, NEK1, NEK2, NEK3, NEK7, NEK9, NF1, NFX1, NFXL1, NIP7, NIPBL, NISCH, NIT2, NKRF, NME2, NNT, NOC2L, NOL10, NOL6, NOL9, NOLC1, NONO, NOP2, NOP56, NOP58, NPEPPS, NPLOC4, NPM1, NRDC, NSDHL, NSF, NSMAF, NSUN2, NSUN5, NT5C2, NT5C3B, NT5DC1, NT5DC2, NTPCR, NUCLEOLIN, NUDC, NUDCD1, NUMA1, NUP107, NUP133, NUP153, NUP155, NUP160, NUP188, NUP205, NUP210, NUP214, NUP50, NUP88, NUP98, NUTF2, NXF1, OCIAD2, OGDH, OSBP, OXSR1, P4HB, PA2G4, PABPC1, PABPC4, PABPN1, PAFAH1B1, PAICS, PAK1, PAK2, PAPSS1, PARK7, PARN, PARP1, PARP14, PBRM1, PC, PCBP1, PCBP2, PCID2, PCNA, PDCD11, PDCD2L, PDCD6IP, PDE12, PDHA1, PDIA3, PDIA6, PDS5A, PDS5B, PEBP1, PES1, PFAS, PFKL, PFKP, PFN1, PGAM1, PGAM5, PGD, PGK1, PGM1, PGM2, PHB1, PHF5A, PHF6, PHGDH, PHIP, PHKB, PI4KA, PIGU, PIK3C3, PIK3CA, PIK3CD, PIK3R4, PIKFYVE, PIP, PITPNB, PITRM1, PKM, PKN1, PKP1, PLAA, PLCG1, PLEC, PLK1, PMPCA, PMPCB, PNP, PNPLA6, PNPT1, POF1B, POGZ, POLA1, POLD1, POLE, POLR1A, POLR1B, POLR2A, POLR2B, POLR2L, POLR3A, POLR3B, POLRMT, POP1, PPA1, PPA2, PPAT, PPIA, PPIG, PPIH, PPIL2, PPM1G, PPME1, PPP1CA, PPP1CB, PPP1CC, PPP2CA, PPP2R1A, PPP2R2A, PPP2R5D, PPP4R3A, PPP5C, PPP6C, PRAF2, PRDX1, PRDX2, PRDX3, PRDX4, PRDX6, PREB, PREP, PRKAA1, PRKAB2, PRKACA, PRKCA, PRKCH, PRKCQ, PRKDC, PRKRA, PRMT1, PRMT5, PRPF19, PRPF38A, PRPF4, PRPF40A, PRPF6, PRPF8, PRPS1, PRPS2, PRPSAP2, PSAT1, PSMA1, PSMA2, PSMA3, PSMA4, PSMA5, PSMA6, PSMA7, PSMB1, PSMB2, PSMB3, PSMB4, PSMB5, PSMB6, PSMB8, PSMC2, PSMC3, PSMC6, PSMD1, PSMD10, PSMD13, PSMD14, PSMD2, PSMD4, PSMD6, PSME1, PSME2, PSME4, PSMG1, PSMG2, PTBP1, PTDSS1, PTGES3, PTK2B, PTPRC, PTRH2, PUM3, PWP2, PXMP2, PYCR2, PYCR3, PYGB, QTRT2, RAB10, RAB1B, RAB3GAP1, RAB3GAP2, RAB7A, RABGAP1, RABGGTA, RABGGTB, RAC1, RAC2, RACK1, RAD50, RAE1, RALGAPB, RALY, RAN, RANBP2, RANGAP1, RAP1B, RAP1GDS1, RARS1, RASA2, RASAL3, RB1, RBBP4, RBBP6, RBM12, RBM22, RBM39, RBM4, RBMX, RCC1, RCC2, RECQL, RER1, RFC1, RFC3, RFT1, RHOA, RIGI, RIPK1, RNASEH2A, RNF213, RNH1, RNPEP, ROCK1, ROCK2, RPA1, RPIA, RPL10, RPL10A, RPL13, RPL13A, RPL14, RPL15, RPL17, RPL18, RPL18A, RPL19, RPL21, RPL22, RPL23, RPL24, RPL27, RPL27A, RPL28, RPL29, RPL3, RPL30, RPL32, RPL34, RPL35A, RPL36, RPL36A, RPL37, RPL37A, RPL4, RPL5, RPL6, RPL7, RPL7A, RPL8, RPLP0, RPLP1, RPN1, RPP40, RPS11, RPS12, RPS13, RPS14, RPS15A, RPS16, RPS17, RPS18, RPS2, RPS20, RPS21, RPS23, RPS25, RPS26, RPS27, RPS27A, RPS29, RPS3, RPS3A, RPS4X, RPS5, RPS6, RPS6KA1, RPS6KA3, RPS6KA4, RPS6KA5, RPS8, RPS9, RPSA, RPTOR, RRBP1, RRM1, RRP12, RRP9, RSL1D1, RTCA, RTCB, RTRAF, RUVBL1, S100A14, S100A7, S100A8, S100A9, SACM1L, SACS, SAE1, SAFB, SAMD9, SAMM50, SATB1, SBF1, SBSN, SCCPDH, SCD, SCFD2, SCRN1, SDHA, SDHC, SEC13, SEC16A, SEC22B, SEC23A, SEC23B, SEC23IP, SEC24B, SEC24C, SEC24D, SEC31A, SEC61A1, SENP3, SEPTIN1, SEPTIN7, SEPTIN9, SERBP1, SERPINB12, SF3A3, SF3B1, SF3B2, SF3B3, SF3B5, SFPQ, SFXN1, SGK3, SGTA, SHMT1, SHMT2, SIN3A, SKIC2, SKIC3, SLC16A1, SLC25A1, SLC25A10, SLC25A11, SLC25A3, SLC25A4, SLC25A5, SLC25A6, SLC2A1, SLC35E1, SLFN5, SLK, SMAD2, SMAD4, SMARCA4, SMARCA5, SMARCAD1, SMARCC1, SMC1A, SMC2, SMC3, SMC4, SMC5, SMC6, SMCHD1, SMG1, SMG8, SMPD4, SMS, SMU1, SMYD3, SND1, SNRNP200, SNRNP40, SNRNP70, SNRPB, SNU13, SOAT1, SORD, SPR, SPRR1B, SPRR2E, SPTAN1, SPTBN1, SPTLC2, SRC, SRM, SRP54, SRP68, SRP72, SRP9, SRPK1, SRPK2, SRRM1, SRRM2, SRRT, SRSF1, SRSF11, SRSF3, SRSF6, SRSF9, SSB, SSRP1, ST13, STAG2, STAT1, STAT3, STIP1, STK10, STK11, STK24, STK25, STK26, STK3, STK33, STK35, STK38, STK38L, STK39, STK4, STRBP, STT3A, STT3B, SUCLG1, SUCLG2, SUGT1, SUMO2, SUPT16H, SUPT6H, SURF4, SUZ12, SYNCRIP, SYNE2, TAF2, TAGLN2, TALDO1, TAOK1, TAOK3, TAP2, TARBP1, TARDBP, TARS1, TARS2, TASOR, TBC1D1, TBC1D4, TBCB, TBCD, TBK1, TBL1XR1, TBL3, TCOF1, TCP1, TECR, TEX30, TFRC, TGM1, TGM3, THAP11, THOC1, THOC2, THOC3, THOC5, THOP1, THYN1, TIA1, TIPRL, TKT, TLK1, TLK2, TLN1, TM9SF2, TM9SF3, TM9SF4, TMEM135, TMEM209, TMEM263, TMEM33, TMSB4X, TMX1, TMX2, TNPO1, TNPO3, TOMM40, TOMM70, TOP1, TOP2A, TOP2B, TP53BP1, TPI1, TPM3, TPP2, TRAP1, TRAPPC11, TRAPPC8, TRIM25, TRIM28, TRIP12, TRRAP, TSG101, TSR1, TTI1, TTLL12, TUBA1B, TUBB, TUBB4B, TUBGCP2, TUBGCP3, TUFM, TXN, TXNDC17, TXNDC5, TXNL1, TXNRD1, TYK2, TYMS, U2AF2, U2SURP, UBA1, UBA2, UBA6, UBASH3B, UBE2I, UBE2M, UBE2V1, UBE3A, UBE4A, UBR1, UBR2, UBR3, UBR4, UBR5, UGGT1, UHRF1, ULK3, UMPS, UNC13D, UPF1, UPF2, UQCRC1, URB1, URB2, UROD, USP11, USP13, USP14, USP19, USP24, USP3, USP34, USP4, USP48, USP5, USP7, USP9X, UTP18, UTP20, UTP4, VAPA, VARS1, VAT1, VAV1, VAV3, VBP1, VCP, VDAC1, VDAC2, VDAC3, VKORC1, VPS11, VPS13B, VPS13C, VPS18, VPS35, VPS4A, VRK1, VWA8, WARS1, WDFY3, WDHD1, WDR1, WDR11, WDR12, WDR18, WDR3, WDR36, WDR43, WDR48, WDR6, WDR70, WDR75, WDR77, WDR82, WRN, WRNIP1, XAB2, XPNPEP1, XPO1, XPO5, XPO7, XPOT, XRCC5, XRCC6, XRN1, XRN2, YARS1, YBX1, YES1, YWHAB, YWHAE, YWHAG, YWHAH, YWHAQ, YWHAZ, ZAP70, ZC3H11A, ZC3H7A, ZC3H7B, ZC3HAV1, ZC3HAV1L, ZC3HC1, ZFR, ZGPAT, ZMPSTE24, ZMYM1, ZMYM2, ZMYM3, ZMYM4, ZNF207, ZNF512, ZNF800, ZZEF1
Column: mmc4.xlsx-Probe_titration_in_cells_n1-gene_name

Genes (1326): A2ML1, AARS1, ABCC1, ABCD3, ABCE1, ABCF1, ABCF2, ABHD6, ACACA, ACADVL, ACAP1, ACAT1, ACAT2, ACIN1, ACLY, ACO2, ACOT7, ACOX1, ACSF3, ACSL3, ACSL4, ACSS1, ACTG1, ACTL6A, ACTN4, ACTR1A, ACTR2, ACTR3, ADA, ADAR, ADD1, ADD3, ADH5, ADH7, ADNP, ADSL, AFG3L2, AGL, AGO2, AGO3, AGPS, AHCTF1, AHCY, AHCYL1, AHNAK, AHSG, AIMP2, AK2, AKAP13, AKAP8L, AKR1A1, AKR1B1, AKR1C3, AKR7A2, AKT2, ALAD, ALB, ALDH18A1, ALDH3A1, ALDH5A1, ALDH9A1, ALDOA, ALG1, ALG10B, ALOX12B, ALOXE3, ANAPC1, ANKFY1, ANKRD28, ANP32B, ANXA1, ANXA11, ANXA2, ANXA6, ANXA7, AP2A1, AP2B1, AP2M1, AP3D1, APBB1IP, APEH, APEX1, API5, APPL1, APRT, AQR, ARAP1, ARF5, ARFGEF1, ARG1, ARGLU1, ARHGEF1, ARHGEF2, ARHGEF6, ARID1A, ARID2, ARPC1B, ARPC2, ARPC4, ASCC3, ASH2L, ASPM, ASPRV1, ATAD2, ATE1, ATIC, ATM, ATP11B, ATP13A1, ATP1A1, ATP2A2, ATP2B4, ATP5F1A, ATP5F1B, ATP5F1C, ATP5F1E, ATP5MJ, ATP6V1A, ATP6V1B2, ATR, ATXN10, ATXN2L, AURKA, AURKB, AZGP1, BANF1, BAZ1A, BAZ1B, BCAP31, BDH2, BIRC6, BLK, BLMH, BOP1, BPIFA2, BPNT1, BRD4, BRIX1, BUB3, C6orf58, CA6, CAD, CAMK1D, CAMK4, CAMKK1, CAMKK2, CAND1, CAP1, CAPG, CAPN1, CAPNS2, CAPZA1, CAPZB, CARM1, CARS1, CASP14, CASP3, CASP6, CAT, CCAR1, CCAR2, CCT2, CCT3, CCT4, CCT5, CCT6A, CCT7, CCT8, CDC27, CDC40, CDC42, CDIPT, CDK1, CDK12, CDK13, CDK17, CDK2, CDK4, CDK5, CDK6, CDK9, CDKL5, CDSN, CELF2, CENPV, CES3, CFL1, CHAF1B, CHD1, CHD4, CHD8, CHEK2, CHERP, CHORDC1, CHUK, CIT, CKAP5, CLIC1, CLK2, CLK3, CLTC, CLUH, CMAS, CNOT1, CNOT10, COPA, COPB1, COPB2, COPG1, COPG2, CORO1A, CORO1C, CORO7, COXFA4, CPA4, CPNE3, CPSF1, CPT1A, CPT2, CRABP2, CRIP1, CRISP3, CRLF3, CRNN, CS, CSDE1, CSE1L, CSK, CSN1S1, CSNK2A1, CSRP1, CST1, CST2, CST6, CSTA, CSTB, CTBP1, CTNNBL1, CTPS1, CTSA, CTSD, CYB5R3, CYC1, CYCS, CYFIP1, CYFIP2, DARS1, DBR1, DCAF1, DCD, DCTN1, DCXR, DDAH2, DDB1, DDOST, DDX1, DDX17, DDX18, DDX21, DDX23, DDX24, DDX39B, DDX3X, DDX42, DDX46, DDX5, DDX6, DEF6, DENND4C, DERL1, DGKA, DGKZ, DHCR24, DHCR7, DHRS4, DHX15, DHX29, DHX30, DHX37, DHX9, DIAPH1, DIP2B, DIS3, DKC1, DLAT, DLD, DMXL1, DMXL2, DNAJA1, DNAJA2, DNAJC13, DNM2, DNMT1, DNMT3A, DNPEP, DOCK10, DOCK11, DOCK2, DOCK7, DPP9, DPYSL2, DRG1, DSC1, DSC3, DSG1, DSP, DSTN, DSTYK, DUT, DYNC1H1, DYNC1I2, DYNLL1, ECH1, ECI2, ECM1, EDC4, EEF1A1, EEF1B2, EEF1D, EEF1G, EEF2, EEFSEC, EFL1, EFTUD2, EIF2A, EIF2AK2, EIF2AK4, EIF2B4, EIF2S1, EIF2S2, EIF2S3, EIF3A, EIF3B, EIF3C, EIF3D, EIF3E, EIF3F, EIF3I, EIF3L, EIF4A1, EIF4A3, EIF4G1, EIF4G2, EIF5A, EIF6, ELAC2, ELAVL1, ELMO1, ELOC, ELOVL5, ELP1, ELP2, EMG1, ENO1, EP300, EP400, EPRS1, ERH, ERO1A, ESD, ESYT1, ETF1, ETFA, ETHE1, EVPL, EXOSC10, EXOSC7, EXOSC9, EZR, FABP5, FADS2, FAHD2A, FAM120A, FAM120C, FAM133B, FANCI, FARSB, FASN, FBL, FDFT1, FDPS, FECH, FEN1, FER, FERMT3, FHIP2A, FHL1, FKBP1A, FKBP4, FLG, FLG2, FLII, FLNA, FLNB, FRYL, FTO, FUBP1, G6PD, GANAB, GAPDH, GART, GATD3, GBF1, GBP6, GCN1, GDI1, GDI2, GEMIN4, GEMIN5, GFPT1, GGCT, GGH, GHITM, GLOD4, GLRX3, GLS, GLUD1, GLUL, GMDS, GMFG, GMPS, GNAI2, GNAS, GNB1, GNL1, GOT2, GPI, GRK2, GRK3, GRWD1, GSDMA, GSK3B, GSPT1, GSR, GSTK1, GSTM1, GSTM3, GSTO1, GSTP1, GTF2I, GTF3C1, GTF3C2, GTF3C3, GTF3C4, GYS1, H1-3, H1-4, H1-5, H2BC21, HACD3, HACL1, HADHA, HADHB, HAGH, HAL, HARS1, HAT1, HBB, HCFC1, HDAC1, HDAC2, HEATR1, HECTD1, HECTD4, HELZ, HERC1, HERC2, HERC4, HERC5, HIBCH, HINT1, HK1, HM13, HNRNPA0, HNRNPA1, HNRNPA2B1, HNRNPA3, HNRNPAB, HNRNPC, HNRNPD, HNRNPDL, HNRNPF, HNRNPH1, HNRNPH3, HNRNPK, HNRNPL, HNRNPLL, HNRNPM, HNRNPR, HNRNPU, HNRNPUL1, HNRNPUL2, HP1BP3, HPRT1, HRNR, HSD17B12, HSD17B4, HSDL1, HSP90AA1, HSP90AB1, HSP90B1, HSPA1A, HSPA4, HSPA4L, HSPA5, HSPA8, HSPA9, HSPB1, HSPD1, HSPH1, HTT, HUWE1, IARS1, IARS2, IDE, IDH2, IDH3A, IDH3B, IDI1, IFI16, IGF2BP1, IKZF1, ILF2, ILF3, ILK, IMMT, IMPA1, IMPDH2, INPP4A, INTS1, INTS11, INTS13, INTS5, INTS8, INTS9, IPO11, IPO4, IPO5, IPO7, IPO9, IQGAP1, IRAK1, IRAK4, ITK, ITPR1, ITPR2, ITPR3, IVD, IVL, JARID2, JUP, KARS1, KDM1A, KHDRBS1, KHSRP, KIF2A, KIF5B, KLK5, KLK7, KMT2A, KPLCE, KPNA1, KPNA2, KPNB1, KPRP, KRT1, KRT10, KRT13, KRT14, KRT16, KRT17, KRT2, KRT23, KRT4, KRT5, KRT6A, KRT6B, KRT73, KRT76, KRT77, KRT78, KRT80, KRT9, LANCL1, LARP1, LARS1, LARS2, LASP1, LBR, LCK, LCN1, LCP1, LDHA, LDHB, LGALS9, LGALSL, LIG1, LIG3, LIMK1, LIMK2, LIMS1, LMNA, LMNB1, LOC102724594, LPCAT3, LPXN, LRPPRC, LRRC47, LRRC59, LRRFIP1, LSS, LTA4H, LTF, LTN1, LUC7L2, LYPLA1, LYPLA2, LYZ, MACF1, MACROD1, MACROH2A1, MAP2K1, MAP2K2, MAP2K6, MAP3K4, MAP3K7, MAP4K1, MAP4K2, MAP4K4, MAP4K5, MAPK1, MAPK10, MAPK12, MAPK14, MAPK3, MAPK9, MAPRE1, MAST3, MAST4, MASTL, MAT2A, MAT2B, MATR3, MBNL1, MBOAT7, MCCC2, MCM2, MCM3, MCM4, MCM5, MCM6, MCM7, MCTS1, MDC1, MDH1, MDH2, MDN1, ME2, MED1, MED12, MED14, MED23, MGLL, MIF, MKI67, MMS19, MOCS1, MOV10, MPV17, MSN, MTA1, MTA2, MTA3, MTCH1, MTCH2, MTHFD1, MTHFD1L, MTOR, MTPN, MTREX, MUC5B, MUC7, MUCL1, MYBBP1A, MYCBP2, MYG1, MYH10, MYH9, MYL6, MYO18A, MYO1B, MYO1G, MYO5A, MYO7B, NAA15, NAGK, NAMPT, NANS, NAP1L1, NAPA, NARS1, NASP, NAT10, NBAS, NBEAL2, NCAPD2, NCAPD3, NCAPG2, NCBP1, NCCRP1, NCKAP1L, NEK1, NEK2, NEK9, NF1, NFX1, NFXL1, NHERF1, NIBAN2, NISCH, NIT1, NIT2, NME2, NNT, NOC2L, NOL6, NOL9, NOLC1, NONO, NOP2, NOP56, NOP58, NPEPPS, NPLOC4, NPM1, NRDC, NSF, NSUN2, NUCB2, NUCLEOLIN, NUDCD1, NUMA1, NUP153, NUP155, NUP160, NUP188, NUP205, NUP210, NUP50, NUP98, OCIAD2, OGDH, OSBP, OSBPL8, OXCT1, OXSR1, P4HB, PA2G4, PABPC1, PAFAH1B1, PAICS, PAK1, PAK2, PAPSS1, PARK7, PARP1, PARP14, PBRM1, PCBP1, PCBP2, PCCA, PCID2, PCMT1, PCNA, PDCD11, PDCD6IP, PDE12, PDHA1, PDIA3, PDIA4, PDIA6, PDPR, PDS5A, PDS5B, PEBP1, PES1, PFAS, PFKL, PFKP, PFN1, PGAM1, PGD, PGGT1B, PGK1, PGLS, PGM1, PGM2, PHF5A, PHF6, PHGDH, PHIP, PHKB, PI4KA, PIGR, PIK3C3, PIK3CA, PIK3CD, PIK3R4, PIKFYVE, PIP, PITPNA, PITPNB, PITRM1, PKM, PKN1, PKP1, PLAA, PLCG1, PLEC, PLS3, PMPCA, PNP, PNPLA6, POF1B, POGZ, POLD1, POLD2, POLE, POLR1A, POLR1B, POLR2A, POLR2B, POLR2L, POLR3A, POLR3B, POLRMT, POP1, PPA1, PPA2, PPAT, PPIA, PPIB, PPIG, PPL, PPM1G, PPME1, PPP1CA, PPP1CB, PPP1CC, PPP2CA, PPP2R1A, PPP2R2A, PPP5C, PPP6C, PPWD1, PRAF2, PRDX1, PRDX2, PRDX3, PRDX5, PRDX6, PREB, PREP, PRKAA1, PRKCA, PRKCD, PRKCH, PRKCQ, PRKDC, PRMT1, PRMT5, PRPF19, PRPF38A, PRPF4, PRPF40A, PRPF6, PRPF8, PRPS1, PRPSAP2, PSAPL1, PSAT1, PSMA1, PSMA2, PSMA3, PSMA4, PSMA5, PSMA6, PSMA7, PSMB1, PSMB2, PSMB3, PSMB4, PSMB5, PSMB6, PSMB7, PSMB8, PSMC2, PSMC6, PSMD1, PSMD10, PSMD2, PSME1, PSME2, PSME4, PSMG1, PTBP1, PTDSS1, PTGES3, PTK2B, PTPRC, PUM2, PWP2, PXMP2, PYCR3, PYGB, RAB14, RAB1B, RAB3GAP1, RAB3GAP2, RAB7A, RABGGTB, RAC1, RAC2, RACK1, RAE1, RALGAPA1, RALGAPB, RALY, RAN, RANBP2, RAP1B, RAP1GDS1, RARS1, RASA2, RB1, RBBP4, RBBP6, RBM22, RBM39, RBMX, RCC1, RCC2, RECQL, RER1, RFC1, RFC3, RFT1, RHOA, RHOG, RHOT1, RIGI, RNASEH2A, RNF213, RNH1, RNMT, RNPEP, RNPS1, RO60, RPA1, RPAP1, RPIA, RPL10, RPL10A, RPL13, RPL13A, RPL14, RPL15, RPL17, RPL18, RPL18A, RPL19, RPL21, RPL22, RPL23, RPL23A, RPL24, RPL27A, RPL28, RPL29, RPL3, RPL30, RPL32, RPL34, RPL35A, RPL36, RPL36A, RPL37, RPL37A, RPL4, RPL5, RPL6, RPL7, RPL7A, RPL8, RPLP0, RPLP2, RPN1, RPS11, RPS12, RPS14, RPS15A, RPS16, RPS17, RPS18, RPS2, RPS21, RPS23, RPS25, RPS26, RPS27A, RPS28, RPS3, RPS3A, RPS4X, RPS5, RPS6, RPS6KA1, RPS6KA3, RPS6KA4, RPS6KA5, RPS8, RPS9, RPSA, RPTOR, RRBP1, RRM1, RRP12, RSL1D1, RSRC2, RTCA, RTCB, RUVBL1, S100A10, S100A11, S100A14, S100A16, S100A2, S100A6, S100A7, S100A8, S100A9, SACM1L, SACS, SAE1, SAMD9, SAMM50, SBF1, SBSN, SCCPDH, SCEL, SCP2, SDHA, SEC22B, SEC23A, SEC23B, SEC23IP, SEC24B, SEC24C, SEC24D, SEC31A, SEC61A1, SEH1L, SEPTIN1, SEPTIN6, SEPTIN7, SEPTIN9, SERPINA12, SERPINB1, SERPINB12, SERPINB13, SERPINB2, SERPINB3, SERPINB5, SF3A3, SF3B1, SF3B2, SF3B3, SF3B5, SFN, SFPQ, SGK3, SGTA, SHMT1, SHMT2, SIN3A, SKIC3, SLC16A1, SLC16A3, SLC25A1, SLC25A10, SLC25A11, SLC25A3, SLC25A4, SLC25A5, SLC35E1, SLFN5, SLK, SLPI, SMAD2, SMARCA4, SMARCA5, SMARCC1, SMC1A, SMC4, SMC5, SMCHD1, SMG1, SMPD4, SMS, SMU1, SMYD3, SND1, SNRNP200, SNRNP40, SNRPB, SNU13, SOAT1, SORD, SPRR1A, SPRR3, SPRR5, SPTAN1, SPTBN1, SPTLC2, SRC, SRM, SRP68, SRP72, SRP9, SRPK1, SRRM1, SRRM2, SRRT, SRSF1, SRSF11, SRSF3, SRSF6, SSB, SSRP1, STAG2, STAT1, STIP1, STK11, STK24, STK25, STK26, STK3, STK33, STK35, STK38, STK38L, STK39, STK4, STRBP, STT3A, STT3B, SUCLG1, SUPT16H, SURF4, SUZ12, SYNCRIP, TAF2, TALDO1, TAOK3, TAP2, TARBP1, TARDBP, TARS1, TARS2, TASOR, TBC1D1, TBC1D4, TBCB, TBCD, TBK1, TBL1XR1, TBL3, TCOF1, TCP1, TECR, TGM1, TGM3, THOC2, THOC3, THOC5, THOP1, THYN1, TIA1, TKT, TLK1, TLK2, TLN1, TMEM135, TMEM205, TMEM263, TMEM33, TMSB4X, TNPO1, TNPO3, TOMM40, TOMM70, TOP1, TOP2A, TOP2B, TP53BP1, TPI1, TPM3, TPP2, TPT1, TRAPPC11, TRAPPC8, TRIM25, TRIM28, TRIM29, TRIP12, TRMT1L, TRRAP, TSG101, TTLL12, TTN, TUBB, TUBB4B, TUFM, TXN, TXNDC17, TXNDC5, TXNRD1, TYK2, TYMS, U2AF2, U2SURP, UBA1, UBA2, UBA6, UBASH3B, UBE2I, UBE3A, UBE4A, UBR1, UBR2, UBR4, UBR5, UGDH, UGGT1, UHRF1, UNC13D, UPF1, UPF2, UQCRC1, URB1, URB2, USO1, USP11, USP14, USP22, USP24, USP34, USP48, USP5, USP7, USP9X, UTP18, UTP20, VAPA, VARS1, VAT1, VAV1, VAV3, VBP1, VCP, VDAC1, VDAC2, VDAC3, VIM, VPS11, VPS13A, VPS13B, VPS13C, VPS18, VPS35, VPS4A, VRK1, VWA8, WAPL, WDFY3, WDHD1, WDR1, WDR11, WDR12, WDR3, WDR36, WDR43, WDR62, WDR70, WDR77, WRNIP1, XPNPEP1, XPO1, XPO5, XPO7, XPOT, XRCC5, XRCC6, XRN1, XRN2, YARS1, YBX1, YES1, YOD1, YWHAB, YWHAE, YWHAG, YWHAH, YWHAQ, YWHAZ, ZAP70, ZC3HAV1, ZFR, ZG16B, ZMPSTE24, ZMYM1, ZMYM2, ZMYM3, ZMYM4, ZNF512, ZZEF1
Column: mmc4.xlsx-Probe_titration_in_cells_n2-gene_name

Genes (1056): AARS1, AARSD1, AASDHPPT, ABCD3, ABCE1, ABCF2, ACAA1, ACAD8, ACAT2, ACIN1, ACLY, ACO2, ACOT7, ACOX1, ACP1, ACSF3, ACSL3, ACSL4, ACTG1, ACTL6A, ACTR10, ACTR1A, ACTR2, ACTR3, ADA, ADAR, ADH5, ADSL, AGL, AHCY, AHSA1, AIMP1, AIMP2, AIP, AKAP8L, AKR1A1, AKR1B1, AKR7A2, ALAD, ALB, ALDH18A1, ALDH5A1, ALDH9A1, ALDOA, ANP32B, ANP32E, ANXA1, ANXA2, ANXA6, AP1G1, AP2A1, AP2A2, AP2M1, AP3D1, APBB1IP, APEH, APEX1, APRT, ARCN1, ARF4, ARF5, ARHGDIB, ARHGEF1, ARHGEF2, ARHGEF6, ARID1A, ARID2, ARPC1A, ARPC1B, ARPC2, ARPC3, ARRB2, ASH2L, ATE1, ATG3, ATIC, ATP1A1, ATP2A2, ATP5F1A, ATP5F1B, ATP5F1C, ATP6V1A, ATP6V1H, ATXN10, ATXN2L, AURKA, AURKB, BABAM1, BAG2, BANF1, BAZ1B, BCLAF1, BDH2, BLK, BOP1, BPNT1, BRD1, BRIX1, BUB3, C11orf98, C1QBP, CA8, CAD, CALR, CAMK4, CAMKK1, CAMKK2, CAND1, CAP1, CAPG, CAPN1, CAPNS1, CAPRIN1, CAPZA1, CAPZA2, CAPZB, CARM1, CARS1, CASP14, CASP2, CASP3, CASP6, CCAR2, CCT2, CCT3, CCT4, CCT5, CCT6A, CCT7, CCT8, CDC27, CDC40, CDC42, CDCA7, CDIPT, CDK1, CDK2, CDK5, CDK6, CELF2, CENPV, CEPT1, CES3, CFAP20, CFL1, CHAMP1, CHD4, CHEK2, CHORDC1, CHURC1, CISD1, CKAP5, CLIC1, CLTC, CLUH, CMAS, CNN2, CNOT1, COPA, COPB1, COPB2, COPG1, COPS6, CORO1A, CORO1C, CORO7, COTL1, COX20, CPNE1, CPNE3, CPSF1, CPT1A, CPT2, CRLF3, CS, CSDE1, CSE1L, CSK, CSN1S1, CSNK2A1, CSNK2A2, CSRP1, CSTF1, CTNNBL1, CTPS1, CWF19L1, CYB5R3, CYCS, CYFIP1, CYFIP2, DAD1, DARS1, DBN1, DBR1, DCAF13, DCD, DCK, DCTN5, DCXR, DDB1, DDX1, DDX17, DDX18, DDX21, DDX3X, DDX46, DDX5, DDX6, DFFA, DHCR7, DHRS7, DHX15, DHX30, DHX9, DIAPH1, DIP2B, DIS3, DKC1, DLD, DNAJA1, DNAJA2, DNAJC13, DNAJC7, DNMT1, DNMT3A, DNPEP, DPYSL2, DRG1, DRG2, DSC1, DSG1, DSP, DSTN, DUT, DYNC1H1, DYNLL1, ECH1, EDC4, EED, EEF1A1, EEF1B2, EEF1D, EEF1G, EEF2, EEFSEC, EFL1, EFTUD2, EIF1AX, EIF2A, EIF2AK2, EIF2B3, EIF2B4, EIF2S1, EIF2S2, EIF2S3, EIF3A, EIF3B, EIF3C, EIF3D, EIF3E, EIF3I, EIF3K, EIF4A1, EIF4A2, EIF4A3, EIF4G1, EIF5, EIF5A, EIF5B, EIF6, EIPR1, ELAC2, ELAVL1, ELMO1, ELOB, ELOC, ELOVL5, ELP1, ELP2, ENO1, EPRS1, ERH, ERO1A, ERP29, ESD, ETF1, ETFA, EXOSC1, EXOSC10, EXOSC4, EXOSC5, EXOSC7, EXOSC9, FABP5, FAHD2A, FAM120A, FARSB, FASN, FAU, FBL, FBXO22, FDFT1, FDPS, FECH, FEN1, FER, FERMT3, FHIP2A, FHL1, FKBP1A, FKBP4, FLG, FLG2, FLII, FLNA, FLNB, FNBP1, FRG1, FUBP1, FUBP3, FXR1, G6PD, GANAB, GAPDH, GART, GAS2, GATD3, GDI1, GDI2, GEMIN4, GEMIN5, GFPT1, GLOD4, GLRX, GLRX3, GLS, GLUD1, GMDS, GMFG, GMPS, GNAI2, GNAS, GNB1, GNL1, GNL3, GNPDA1, GOT2, GPATCH8, GPI, GRK2, GRWD1, GSK3B, GSPT1, GSR, GSTK1, GSTM1, GSTM3, GSTO1, GSTP1, GTF2I, GTF3C1, GTF3C4, GTPBP4, H1-2, H1-3, H1-4, H1-5, H2BC12, HACD3, HADH, HADHA, HADHB, HARS1, HCFC1, HDAC1, HDAC2, HDGF, HDHD2, HIBCH, HINT1, HK1, HMGB1, HNRNPA0, HNRNPA1, HNRNPA2B1, HNRNPA3, HNRNPAB, HNRNPC, HNRNPD, HNRNPDL, HNRNPF, HNRNPH1, HNRNPK, HNRNPL, HNRNPLL, HNRNPM, HNRNPR, HNRNPU, HNRNPUL1, HNRNPUL2, HP1BP3, HPRT1, HRNR, HSD17B10, HSD17B4, HSD17B7, HSP90AA1, HSP90AB1, HSPA14, HSPA4, HSPA4L, HSPA5, HSPA8, HSPA9, HSPBP1, HSPD1, HSPE1, HSPH1, HUWE1, IARS1, IDH2, IDH3A, IDI1, IFI16, IGF2BP1, IKZF2, ILF2, ILF3, ILK, ILKAP, IMPA1, IMPDH2, INTS9, IPO4, IPO5, IPO7, IRAK1, IRAK4, IRF2BP1, IRF2BP2, ITK, ITPA, IVD, JUP, KARS1, KCNAB2, KHDRBS1, KHSRP, KIF5B, KPLCE, KPNA1, KPNB1, KPRP, KRT1, KRT10, KRT14, KRT16, KRT17, KRT2, KRT5, KRT6A, KRT77, KRT78, KRT8, KRT9, LANCL1, LARS1, LARS2, LASP1, LBR, LCK, LCP1, LDHA, LDHB, LGALS9, LIG3, LIMD2, LIMK1, LIMS1, LMNB1, LOC102724594, LPXN, LRPPRC, LRRC47, LRRC59, LRWD1, LSM2, LSS, LTA4H, LUC7L2, LUC7L3, LYPLA2, MACROD1, MACROH2A1, MAGOHB, MAP1A, MAP2K1, MAP2K2, MAP4K1, MAP4K2, MAP4K4, MAP4K5, MAPK1, MAPK8, MAPK9, MAPKAPK3, MAPRE1, MAST3, MASTL, MAT2A, MAT2B, MATR3, MBNL1, MCM2, MCM3, MCM4, MCM5, MCM6, MCM7, MDC1, MDH1, MDH2, MDN1, ME2, METAP1, MIF, MKRN2, MOB1B, MOV10, MRPL20, MRPL32, MRPL35, MSN, MTA1, MTA2, MTCH2, MTF2, MTHFD1, MTHFD1L, MTPN, MTREX, MYBBP1A, MYG1, MYH1, MYH9, MYL6, MYO1G, NAA15, NAA50, NAGK, NANS, NAP1L1, NAPA, NARS1, NASP, NAT10, NAXD, NAXE, NCBP1, NCKAP1L, NDUFS1, NDUFS2, NEK7, NEK9, NFX1, NFXL1, NHERF1, NHP2, NIP7, NIT1, NIT2, NKRF, NME2, NNT, NOP2, NOP56, NOP58, NPEPPS, NPM1, NRDC, NSDHL, NSUN2, NSUN5, NT5DC1, NTPCR, NUCLEOLIN, NUDC, NUDCD1, NUP155, NUP160, NUP205, NUP43, NUP50, NUTF2, OCIAD2, OGDH, OSBP, OXSR1, P4HB, PA2G4, PAAF1, PABPC1, PAFAH1B1, PAFAH1B2, PAICS, PAK2, PAPSS1, PARK7, PARP1, PBRM1, PCBP1, PCBP2, PCGF2, PCID2, PCMT1, PCNA, PDCD11, PDCD2L, PDCD6IP, PDE12, PDHA1, PDHB, PDIA3, PDIA4, PDIA6, PDS5A, PDS5B, PEBP1, PES1, PEX11B, PFAS, PFDN2, PFKP, PFN1, PFN2, PGAM1, PGD, PGK1, PGM2, PHB1, PHF5A, PHF6, PHGDH, PITPNA, PITPNB, PITRM1, PKM, PKN1, PKP1, PLAA, PLCG1, PMPCA, PMPCB, PNP, POF1B, POLD1, POLDIP3, POLR2B, POLR2L, POP1, POP5, PPA1, PPA2, PPAT, PPIA, PPID, PPIF, PPIG, PPIH, PPM1G, PPME1, PPP1CA, PPP2CA, PPP2R1A, PPP4C, PPP5C, PRDX1, PRDX2, PRDX3, PRDX5, PREP, PRKAA1, PRKCA, PRKDC, PRMT1, PRMT5, PRPF19, PRPF40A, PRPF6, PRPF8, PRPS1, PRPS2, PSAT1, PSMA1, PSMA2, PSMA3, PSMA4, PSMA5, PSMA6, PSMA7, PSMB1, PSMB2, PSMB3, PSMB5, PSMB7, PSMB8, PSMC2, PSMC6, PSMD1, PSMD10, PSMD11, PSMD13, PSMD14, PSMD2, PSMD4, PSMD6, PSME1, PSME2, PSMG1, PSMG2, PTGES3, PTMA, PTPRC, PUM3, PWP2, PYGB, QTRT2, RAB14, RAB21, RAB3GAP2, RAB7A, RABGGTA, RAC1, RAC2, RACK1, RAE1, RAN, RANBP1, RANBP2, RANGAP1, RAP1B, RAP1GDS1, RARS1, RB1, RBBP4, RBBP5, RBBP6, RBM39, RBMX, RCC1, RCC2, RECQL, RFC3, RHOG, RNASEH2A, RNASEH2B, RNF213, RNH1, RNPEP, RPA1, RPIA, RPL10, RPL10A, RPL12, RPL13, RPL13A, RPL14, RPL15, RPL17, RPL18, RPL18A, RPL19, RPL21, RPL23, RPL24, RPL27A, RPL28, RPL29, RPL3, RPL30, RPL32, RPL34, RPL35, RPL35A, RPL36, RPL37, RPL37A, RPL38, RPL4, RPL5, RPL6, RPL7, RPL7A, RPL8, RPLP0, RPLP1, RPN1, RPS11, RPS12, RPS13, RPS14, RPS15A, RPS16, RPS17, RPS18, RPS19, RPS2, RPS20, RPS21, RPS23, RPS25, RPS26, RPS27A, RPS29, RPS3, RPS3A, RPS4X, RPS5, RPS6, RPS6KA1, RPS6KA3, RPS6KA4, RPS6KA5, RPS8, RPS9, RPSA, RRBP1, RRM1, RRP1B, RSL1D1, RTCA, RTCB, RTF2, RUVBL1, SACM1L, SAE1, SAFB, SAMM50, SARS2, SCCPDH, SDHA, SDHB, SEC22B, SEC23A, SEC23B, SEC24C, SEC31A, SEC61A1, SEH1L, SEPTIN1, SEPTIN6, SEPTIN7, SEPTIN9, SERBP1, SF3A2, SF3A3, SF3B1, SF3B3, SF3B5, SF3B6, SFPQ, SGTA, SH2D1A, SHMT2, SLC25A1, SLC25A10, SLC25A11, SLC25A3, SLC25A5, SMAD2, SMARCA4, SMARCA5, SMARCC1, SMC4, SMS, SMU1, SMYD5, SND1, SNRNP200, SNRPB, SNRPC, SNRPD2, SNRPD3, SNU13, SNX6, SON, SORD, SPRR2A, SPTAN1, SPTBN1, SRC, SRI, SRM, SRP14, SRP19, SRP68, SRP72, SRP9, SRPRB, SRRM1, SRRM2, SRRT, SRSF1, SRSF11, SRSF3, SRSF4, SRSF9, SSRP1, ST13, STAG2, STIP1, STK24, STK26, STK3, STK35, STK38, STK38L, STK39, STK4, STMN1, STRAP, STT3A, STT3B, STXBP3, SUB1, SUCLG1, SUGT1, SUMO2, SUPT16H, SURF6, SYNCRIP, TAGLN2, TALDO1, TAOK3, TAP2, TARDBP, TARS1, TBCE, TBK1, TBL1XR1, TBL3, TCOF1, TCP1, TECR, THOC2, THOC3, THOC6, THOP1, THUMPD3, THYN1, TKFC, TKT, TLK2, TLN1, TM9SF2, TMEM205, TMEM263, TMEM33, TMSB4X, TMX2, TNPO1, TNPO3, TOE1, TOMM40, TOMM70, TOP1, TOP2A, TOP2B, TPI1, TPM4, TPMT, TPP2, TPT1, TRA2B, TRAPPC1, TRIM25, TRIM28, TRIP13, TRMT112, TTLL12, TUBA1C, TUBB, TUBB4B, TUFM, TXN, TXNDC17, TXNDC5, TXNRD1, U2AF2, U2SURP, UBA1, UBA2, UBE2M, UBE3A, UBR4, UBR7, UFC1, UHRF1, ULK3, UPF1, UPF2, UQCRC1, UQCRFS1, URB2, UROD, USP14, USP48, USP5, USP7, VAPA, VAPB, VARS1, VAT1, VAV1, VAV3, VBP1, VCP, VDAC1, VDAC2, VDAC3, VPS29, VPS35, VRK1, WDHD1, WDR1, WDR12, WDR3, WDR36, WDR43, WDR75, WDR77, WDR82, XPNPEP1, XPO1, XPO7, XRCC5, XRCC6, XRN2, YARS1, YBX1, YES1, YWHAB, YWHAE, YWHAG, YWHAQ, YWHAZ, ZAP70, ZC3H15, ZC3HAV1, ZC3HAV1L, ZC3HC1, ZFR, ZMYM2, ZMYM3, ZNF512, ZRANB2
Column: mmc4.xlsx-Probe_titration_in_lysate_n1-gene_name

Paper: PMC12076712 (part 8 of 13)
